Paper: PMC9831792
Gene lists read by software from the paper's tables and supplementary files (Rummagene). Names were converted to human gene symbols, whatever the organism studied; row order is not kept.

Column: main.nxml--Gene_symbol
Caption: of MCAM and ALCAM, both of which are DS-specific, was higher in UBC tissues (**Table 5**)  Relative gene expression determined by quantitative real-time PCR between the periodontal ligament and umbilical cordMMP13KLF4VCAM1MCAMALCAM
Genes (31): SCRG1, PRLR, MYH11, ACTC1, HSPB8, DKK1, SULT1E1, MFAP5, SERPINB7, PDLIM3, DLK1, TGM2, UPK1B, HTR2A, HBG1, IL33R, PDE1C, SERPINB2, MYOCD, SCEL, P2RX1, ACTG2, C5orf46, ART4, CNN1, PLN, DES, HSD17B6, HBB, STXBP5L, SBSPON

Column: main.nxml--Type_of_gene
Genes (8): ENG, SOX2, MCAM, ITGB1, ALCAM, NT5E, VCAM1, KLF4

Column: main.nxml--RNA
Genes (10): MYC, ENG, VCAM1, ITGB1, ALCAM, UBC, MCAM, NT5E, SOX2, KLF4

Column: main.nxml--Gene
Genes (5): VCAM1, ALCAM, MMP13, MCAM, KLF4
